Gene lists read by software from the paper's tables and supplementary files (Rummagene). Names were converted to human gene symbols, whatever the organism studied; row order is not kept.

Genes (15): AREG, CCNA1, CDKN3, DDX20, EFCAB11, GMPS, MMP10, MRGBP, NUP155, PAPPA, PSMC3IP, PSMG1, SUV39H2, TDO2, TRIP13
Column: 41416_2021_1491_MOESM2_ESM.xlsx-table_S1-gene_symbol; 41416_2021_1491_MOESM2_ESM.xlsx-tab_S2A-Gene_symbol; 41416_2021_1491_MOESM2_ESM.xlsx-tab_S2B-Gene_symbol
Caption: to these criteria and the corresponding univariate analysis outputs are shown in Supplementary Tables **S1**  Supplemental tables

Genes (9): AREG, CCNA1, CDKN3, DDX20, MMP10, NUP155, SUV39H2, TDO2, TRIP13
Column: 41416_2021_1491_MOESM2_ESM.xlsx-TableS7-gsymb
Caption: to these criteria and the corresponding univariate analysis outputs are shown in Supplementary Tables **S1**  Supplemental tables

Paper: PMC8505643
